Paper: PMC8913663
Gene lists read by software from the paper's tables and supplementary files (Rummagene). Names were converted to human gene symbols, whatever the organism studied; row order is not kept.

Column: 41389_2022_387_MOESM4_ESM.xls-Sheet1-The_primers_sequence_of_mRNAs
Caption: supplementary table S3
Genes (12): AKT2, CTBP1, DVL2, E2F5, FGFR4, LPP, PIK3R3, POLD3, PRKCZ, RAP1B, RCC2, YY1
